Paper: PMC8327879
Gene lists read by software from the paper's tables and supplementary files (Rummagene). Names were converted to human gene symbols, whatever the organism studied; row order is not kept.

Column: supp_mcs.a006015_Supplemental_TableS1-extended-variants.xlsx-Table_S2-Unnamed_5
Caption: Supplemental Material
Genes (72): ACTG1 ADAMTS17 AKAP9 ALDH1L2 ANKFY1 ANKRD20A1 BSN CASZ1 CD9 CLCNKB COL23A1 COL9A2 CSDE1 CUBN DHRS4L2 EPS15 F5 FANCD2 FKBP10 GALM GAN GJB2 GLIPR1L1 GPATCH3 GPR35 GRM7 HDHD3 HGD HHEX HSPG2 IFT140 IKZF1 IQSEC3 ITPR1 LAMA2 LRP1B LYST MATCAP2 MAU2 METTL22 MYO5B NTN3 NUP188 ODF2L OSBPL2 PCMTD2 PDE4DIP PDHX PLCD1 PLEKHA7 RERE RLF RNF34 ROBO3 RORC RRM2 SERINC2 SGO2 SIPA1L1 SLC20A2 SLC35D3 SVEP1 SYN3 SYNE1 SYNGR1 TBL3 TMOD4 TNS1 TRPV5 XIRP1 ZC3H12A ZDHHC5

Column: supp_mcs.a006015_Supplemental_TableS4_taqman-probes.xlsx-Table_S5-Supplementary_Table_S4_TAQMAN_probes_used_in_this_manuscript
Caption: Supplemental Material
Genes (15): ACTB ALAS2 AXL FBN1 GAB2 GAPDH HEY1 IKZF1 IKZF3 JAK2 MYB SNAI2 SYK TP73 VAV1
